Paper: PMC12830761
Gene lists read by software from the paper's tables and supplementary files (Rummagene). Names were converted to human gene symbols, whatever the organism studied; row order is not kept.

Column: 41598_2025_32961_MOESM1_ESM.docx-0-Ensemble_ID; 41598_2025_32961_MOESM1_ESM.docx-0-Gene_name
Genes (10): HBG1, HBM, HBB, HBQ1, HBD, HBE1, HBG2, HBA1, HBA2, HBZ

Column: 41598_2025_32961_MOESM1_ESM.docx-1-Gene_Symbol
Genes (22): MAP7D3, TMBIM6, STT3A, SMARCD3, USF2, IFI44L, UCP2, SCARF1, TUBGCP6, TRMT2A, TPPP3, ACTR3, CCR5, ZFYVE9, SH2D1B, BATF2, GBP2, FAM89A, KLRG1, SERPING1, GBP5, SDR39U1
